Paper: PMC11024060
Gene lists read by software from the paper's tables and supplementary files (Rummagene). Names were converted to human gene symbols, whatever the organism studied; row order is not kept.

Column: ccr-23-1421_supplementary_fig_2_suppsf2.pdf-0-CLDN18; ccr-23-1421_supplementary_fig_2_suppsf2.pdf-0-CLDN18_1
Genes (8): CXCL1, CXCL2, KRT17, CCL20, CXCL5, CXCL3, GATA6, CXCL8

Column: ccr-23-1421_supplementary_fig_7_suppsf7.pdf-0-Unnamed_0
Genes (21): ZNF71, ZNF729, ZNF254, TGOLN2, TP53, SMAD4, BRCA1, AHNAK, MUC17, KRAS, POTEF, TTN, AK9, FLG2, CENPB, PRDM9, TCHH, MUC5B, AHNAK2, CDKN2A, CD209

Column: ccr-23-1421_supplementary_table_2_suppst2.xlsx-Supplementary_Table_2-Supplemental_Table_2_Univariate_Survival_Analysis; ccr-23-1421_supplementary_table_2_suppst2.xlsx-Supplementary_Table_2-Unnamed_5
Genes (12): CLDN18, PRB3, GATA6, CXCL2, KRT17, CXCL1, CXCL5, CCL20, SLC25A5, CXCL8, BAG6, CXCL3

Column: ccr-23-1421_supplementary_table_7_suppst7.xlsx-Supplementary_Table_7-Supplemental_Table_7_Longitudinal_Single_Cell_Sequencing_PBMC_Differentially_Expressed_Genes
Genes (1164): PUM1, RPS12, ADAM8, TET2, RBX1, RPL10, WBP2, TFEB, SAT2, IFIH1, ANKRD44, U2AF1, RRP12, PPA1, AGTRAP, PLAAT4, BEST1, MICOS10, IPMK, STK10, PITPNA, FBP1, SF1, RAB11FIP4, STK17B, LY96, PHF20L1, COX8A, SSR4, RAP2B, CD164, TM9SF2, CLU, DDX5, PTGS2, PTEN, ALPK1, MMP25, TIFA, TUT7, CMTM3, SSH2, MYL12A, NDEL1, MEF2C, IDS, CSF2RA, PRMT2IP, NDE1, SGK1, VAMP5, GSTO1, PTPN18, HELZ2, LSM7, PHACTR1, MOB3A, RPL26, GNS, CYTIP, SLA, LAP3, RACK1, JPT1, MIDN, RPS18, THEMIS2, DAPP1, MT-ND4L, POLE4, RPS25, CCDC71L, RPS4Y1, MAP3K2, TMEM167A, MBD6, JMJD1C, KIAA0930, MBOAT7, TTC14, COX6C, OSM, KANSL1, SUMO2, MYO5A, ADGRG3, RPL35, ATP5MK, STXBP5, RPL18, YPEL5, SMCHD1, TBC1D10C, SCPEP1, PROK2, PTAFR, EID1, CACUL1, LTA4H, ARID4B, MBP, H2AC18, LRP10, CTBS, SERPING1, RPL36, EMP3, TES, FCAR, RC3H1, FAM53C, CSNK1D, P2RY14, CHD2, CNTNAP3, CEP19, ATP5F1D, ZNF276, FKBP5, XRN1, ATP5ME, PKM, SCIMP, TNFAIP6, RPL21, COX5B, CYBA, RB1CC1, LMTK1, RPS28, RPL37A, RPL27, GAPT, PDE4B, PGD, ITGB2, RFX2, IFI16, RPL31, EIF3K, SLC7A7, RPS24, LSM6, UBE2L3, ARPC2, DDIT3, GNAS, CXCL8, ABCA7, PLXNB2, TFEC, SNX20, ZFP36, SF3B1, FAM177A1, LGALS8, ATP2A3, FFAR2, MED13L, CAMK1D, ZNF33A, STAT6, CLEC4D, RPS29, ZNHIT1, EPB41, CD274, KRTCAP2, JUND, ABRACL, EIF5, ATP6V1G1, RBBP4, ETF1, TNFRSF10C, GCH1, VNN1, APRT, MBOAT2, IFITM3, APOBEC3C, ABTB1, FYN, PLEK, AHNAK, NBN, NDUFB11, PPDPF, GOLGB1, DHX34, RHBDF2, KRT23, COX7A2, HLA-DRB1, MYCBP2, BAZ2B, SMAP2, CLEC4E, MYADM, SLC11A1, LGALS2, CRISPLD2, LAMP1, LAIR1, NIPBL, PLP2, LRCH4, HMOX1, IFI35, PGS1, CALHM6, IQSEC1, NDUFB7, UBN1, TMEM219, WWC3, IL2RG, IL18R1, RNF24, KLF6, ARL6IP4, AHCTF1, CNDP2, ATP5PF, FOLR3, TOMM7, RASSF5, NEDD9, GK, ARID5B, TRIB1, TYMP, MME, PLAC8, SYNGR2, HCST, KPNA1, ASPH, IL16, NRBF2, SMARCD3, DUSP3, ATG2A, FMNL1, ATP2B1, ATP6V0B, AGTPBP1, TRAPPC1, RPL28, FBRS, RPL7A, SERBP1, OAS2, PIK3AP1, OST4, MT2A, NSA2, UHMK1, GLUL, RPL41, B2M, GSTP1, BOD1L1, COMMD6, NQO2, NFIL3, GIMAP4, CASP8, ABHD5, HIGD2A, CEBPB, ERH, RAPGEF2, VCP, JUN, EP300, TOB1, DNAJB6, H2BC12, TP53INP2, TREM1, PER1, RESF1, SOCS3, RPL35A, NDUFA3, C3orf62, GNAQ, CPVL, COX6A1, TBC1D1, TMT1A, LILRA3, LUC7L3, RICTOR, SELENOH, TMX4, MPEG1, USP4, S1PR4, LARP1, ACER3, SCARF1, TRPS1, FUS, NACA, PARVG, KREMEN1, PSME2, CTNNB1, MX2, SHKBP1, RPS27, NUCB1, ZEB2, IRF1, APOBR, DYNLL1, RNASET2, NDUFB2, ITPK1, PRKD2, OAZ2, HNRNPDL, SVIL, TMEM258, HLA-DQA1, LGALS9, EEF1A1, CYRIB, MCL1, PPIA, TMCO1, PMAIP1, DNAJB1, FCN1, DYNLT1, TRPM2, ANKRD13D, RPL23, PNRC1, ZFP36L1, CST3, FBXO6, SNRPD2, PRAM1, RPS11, DNAJC8, C3AR1, HSPBAP1, CCNL1, CD48, MTF1, LYPLA1, H2AC20, KDM6B, BTG2, EGR3, CEP63, HMOX2, STOM, CYP4F3, SLC6A6, NFKBID, LFNG, RSL24D1, BATF2, GSAP, NIBAN1, SLCO3A1, HNRNPA1, OGA, SFT2D2, MCEMP1, UBR2, EDF1, CD37, TNFSF10, RPL12, ANXA2, BTG1, KARS1, IRS2, RALBP1, PTP4A2, DUSP1, PCF11, DYNC1I2, RPL34, VSIR, LDHA, AP1S2, MORF4L2, CD93, HIPK3, CASP1, S100P, EMD, MAP7D1, RPLP1, PTGES3, STAT1, PPP1R10, SLC15A3, NCOA1, MEF2D, RNF145, ITGAX, SPAG9, S100A12, VAMP8, HCAR3, COX7B, PLEKHG3, IRAK3, WDR26, ITGB1, ITGAM, VPS13C, PPP1R12B, ATOSB, RPS3A, STX3, TPM4, MCTP1, ZNF516, PTPN1, USP32, PRKDC, RPS27A, DOK2, RNF213, RPL13A, TMPO, FCGR2A, GRINA, ISG15, TAGLN2, PPM1M, STAT2, EIF3F, CHST15, LACTB, IKBIP, MYLIP, GAPDH, MAP3K20, AMPD2, MEFV, PARP14, RPL38, CDKN2D, PREX1, PARP10, IFI44L, AP5B1, GAB2, RPS8, ANKRD22, SAMD4B, ASGR1, FBXO33, TBCA, IER2, DSE, MID1IP1, MT-CO2, KIAA0232, AP2S1, TPP1, C19orf38, PBX2, SEMA4D, LILRB1, UBALD2, POLK, JMJD6, SLC25A6, MAP2K3, IGF1R, UQCRQ, IFI6, RPL10A, FOSB, RPS3, TDP2, IL1B, CHD4, PIM1, FCHO2, SLC43A2, APOBEC3A, TSEN34, ATP5MG, KIF13A, MGRN1, CFD, CD44, STK4, CYTH4, PLAUR, MKNK2, NBPF9, ENY2, UCP2, WLS, MED25, ECE1, CXCL1, CNIH4, USP15, RPS6KA5, COX6B1, TAP1, CSNK1G2, RPL15, NADK, RBM39, UBE2R2, LMO4, ISG20, PSMB9, COQ10B, CPPED1, KTN1, NCF2, RPL11, HLA-DPA1, H1-10, ZNF429, RPS15, WSB1, PDIA3, C16orf54, ARMH1, AIM2, FCER1G, CBX4, PAG1, TYROBP, TCP11L2, HSH2D, LPAR6, DOCK5, DDX3X, PACSIN2, GBP5, PTMA, SEC61G, BASP1, REPS2, ERV3-1, ELF2, PSMA4, JUNB, TRAFD1, TRMT1, GM2A, ARAP3, RSBN1L, WARS1, RPS27L, LST1, IQGAP2, EEF2, TMCC1, ERAP2, ANXA1, MSL1, SNRPG, RPSA, CDC40, RPL13, NDUFA11, YWHAE, ATP5PD, HECA, IRF7, DNAJC15, EIF3M, ARID4A, MAPK14, PML, LITAF, RPS6, CD36, SELENOK, COP1, TRIM14, SAMHD1, HLA-DMB, METTL9, TLR6, ENTPD1, FRY, SOD2, PDLIM7, XAF1, CAPN2, BTF3, CMPK2, ITPRIP, BLVRB, POU2F2, S100A8, DENND5A, FPR1, DEFA3, OSER1, MITD1, RAB11FIP1, TAGAP, TRIM13, RPGR, ELL, DEK, GSDMD, MCUB, EIF3L, TUBA1A, ATG16L2, IRF2BP2, MOB1A, CCNJL, ANXA6, MIF, SPTSSA, RPS15A, LYST, TSPO, APOL1, BID, MPZL1, TCF25, GNG5, EGR1, RPS4X, RBIS, VCAN, SLC15A4, LPAR2, UQCR10, ANP32A, KLF2, RPL32, CABIN1, HMGB2, DENND3, ATP5MJ, NPEPPS, SLC25A37, N4BP2L2, STK40, CIRSR, PPIF, VMP1, MS4A7, RUNX1, G0S2, PLEKHM1, NOTCH1, CSF3R, KCNE3, ATP5PB, LYN, COX4I1, TRAM1, ATP5MF, DDX21, PKN2, CD52, SORT1, SLC44A2, RPS20, GABARAPL1, DPYSL2, ZDHHC18, YPEL3, PACS1, CCR2, TMEM179B, TMCC3, DNAJC3, MAP3K3, ATP6V0E1, PPP1R2, TECPR2, RPL22, UBQLN2, DEDD2, MPPE1, ANXA11, BRD2, NBPF10, EPS15L1, IRAG2, TPR, SRP14, STXBP2, DTX3L, ATF7IP, APOL6, KCTD12, ATOX1, GSTK1, CXCR2, CLEC7A, NAP1L1, PPCDC, NDUFB1, NARF, ATP5F1A, PDZD8, PTPRE, AGO4, TMEM123, PHC2, RNF181, ARL8B, PPP1R15A, CD55, OAS1, SCAND1, FOS, PSAP, RPL5, FGD3, NAMPT, PURB, RPL27A, MYO9B, XKR8, NUMB, PLSCR1, HINT1, HCLS1, GBP4, RAF1, DGAT2, LPIN2, CX3CR1, LY6E, CYSLTR1, SCLT1, RPL19, PLIN2, R3HDM4, MAFB, UQCRH, ROMO1, MYD88, RPS23, PGAM1, DAPK2, IFRD1, DPEP2, PSMB2, PSMA5, DYNC1LI1, PHOSPHO1, UBE2B, UPP1, OSCAR, IL6ST, SAT1, MT1X, TMSB4X, HSBP1, ZRANB1, MIS18BP1, NDUFS6, TCF7L2, XPC, GIMAP2, GNAI3, MGAM, RPL39, VMA21, ROCK1, FAU, IFI27L2, APLP2, SIPA1L1, H3-3B, NLRP1, NFKB2, C1orf162, TCN2, GRK3, MT-CO1, TMSB10, FTH1, ICAM3, PELI1, HLA-E, DGLUCY, FGL2, TACC3, ERBIN, BRK1, ERGIC1, GLT1D1, NAIP, RPS21, NPC2, ST8SIA4, NFKBIZ, CXCR1, SSBP1, HLA-DRB5, RNF149, VPS37B, PHF11, TMEM165, PRP4K, CD74, IRAG1, JARID2, ELOB, FOXO3, CAMK2G, SEC62, GYG1, GPX1, TPD52L2, PLIN5, TPI1, PARP9, ARHGAP15, RGS2, CARD16, UBC, CFLAR, ARHGAP26, TXNRD1, ANKRD11, DOCK11, CYBB, PBXIP1, BST2, TPT1, PSTPIP2, AZI2, MTHFD2, CD81, UBE2F, HNRNPL, GABARAP, AKT1, CASC3, GPCPD1, FCGRT, GIMAP8, TSC22D3, AKNA, ASAP1, NFKBIA, CSTA, HHEX, DIAPH2, MRPL33, ATP5F1E, POMP, RPL4, PARP8, JAML, H2BC21, FBXW7, WDR83OS, RIPOR2, PHF12, EIF3G, MLF2, ANKRD12, UNC13D, IRF9, PLK3, IFITM1, HCAR2, EPSTI1, MYO1F, CRIP1, NCF4, SLAMF7, CWC25, SRPK2, LMO2, FBXO9, CYSTM1, RPS26, SYNE2, MRPL52, RPL6, PSMB8, MDM2, ERP29, RETN, SORL1, YME1L1, FNIP1, COX7C, TALDO1, ARAP1, INKA2, NABP1, KLF10, S100A6, S100A4, SERF2, MAP3K11, CYP1B1, IQGAP1, AIF1, ADA2, CAPZA1, ATG3, NUP98, NT5C3A, KDM4B, SLFN5, DHRS9, NCKAP1L, UBE2L6, OAS3, GCA, MAP4K4, VAMP2, CHI3L1, TSC22D4, SYAP1, GLRX, PFKFB3, CYTH1, UQCRB, PIGX, TMEM205, GAS7, LGALS1, BIN2, SEC14L1, RPL14, SAMD9L, BANP, HSPA5, ARHGEF40, CTSA, CD300E, MAT2B, CRTAP, TMEM71, CD4, NIN, IER3, MT-ATP8, SEC61B, TIMP1, BCLAF1, ARHGAP9, TLE3, KATNBL1, NR4A2, RASSF3, ATP5PO, TRANK1, ANXA5, STAT3, RNASE2, MAST3, NRGN, SH3BGRL, BRD4, ITGA5, CSRNP1, ARHGAP45, NCOA4, B3GNT5, SLC45A4, ARLN, CGGBP1, ULK1, HADHA, SLC12A6, VASP, TSPAN2, LRP1, SNRPB2, HNRNPR, MAP2K4, GSN, RPL7, MICAL2, RHOB, LILRA6, BTNL8, IL1RAP, COQ7, GRN, IVNS1ABP, EIF1, PSMB10, IL4R, ARHGAP25, PLXNC1, SH3BGRL3, RPL24, RPS13, KCNJ2, MAPK1, SESTD1, CASP5, C5AR1, ITSN2, MYO1G, KDM3A, TXNIP, IL10RA, LYZ, COPS9, SNX3, PCMT1, OGFR, MTDH, SOS2, PFDN5, MCMBP, RPL23A, SCO2, MACF1, FKBP1A, SPTLC2, PFN1, SLC2A3, H3-3A, CASP7, FXYD5, PPP4R1, NDUFA13, EIF4B, CREBBP, GNB2, KLF3, NDUFS5, POLR1D, RBM23, NLRC4, SAMSN1, EGLN2, RPLP2, CLK1, SRSF5, NDUFC2, ICAM1, GBP3, KAT6A, KMT2C, ARHGDIA, ENO1, STAT5B, BLOC1S1, RPS5, PSME1, CPNE3, RPS19, TNNT1, RPL29, EIF3E, PISD, ACTN1, RARA, CCNDBP1, RUBCNL, JAK2, WIPF1, YTHDC1, STAB1, CLIP1, RPL9, TRIM22, CD82, FGFR1OP2, RPS14, HK3, HRH2, RPL8, AKAP13, FCGR1A, LRRFIP1, RPS2, SNRK, POLR2L, PGGHG, SF3B5, RPL17, NSMAF, LILRB3, SPEN, GASK1B, NICOL1, GIMAP7, CAPNS1, ALOX5AP, YBX1, HYCC2, RPL30, GBP1, CHMP5, RPL18A, MGST1, EIF3H, SRRM2, RSAD2, FAM111A, TESC, TUBB4B, GIMAP1, RPL36A, OSBPL2, S100A9, CEBPD, ORAI2, SEC11A, RPL37, DDX60, UBA52, S100A10, FRAT2, LILRA5, RPLP0, SERP1, TUBA1B, CHCHD2, DNAJC10, M6PR, KPNB1, SMCO4, MS4A6A, ADGRE3, BTN3A2, ARL6IP5, ADM, STMP1, RPS10, PPP1R15B, ADGRE5, UBE2D3, RPS7, IFI44, IGF2R, PRDX5, ATP5MC2, RELT, XPO6, BATF, CAST, DDT, CHURC1, ZNF385A, CXCR4, PAK2, SLC71A2, ZNF394, RPS16, CD53, COXFA4

Column: ccr-23-1421_supplementary_table_7_suppst7.xlsx-Supplementary_Table_7-Unnamed_7
Genes (1033): CALHM6, MORF4L2, C3orf62, CLEC4D, TAGAP, ATP6V1G1, UBR2, PHF20L1, FRY, TSPO, RPS6KA5, EDF1, S1PR4, TCF25, PSMA4, ARHGDIA, MCL1, NFIL3, ATP5MC2, CD274, MGRN1, ARHGEF40, SMCO4, PHF11, KREMEN1, AFF1, MAST3, SRSF5, IFI35, SELENOH, ABTB1, JMJD1C, YPEL3, CTSB, CASP5, LAP3, WWC3, LCP1, CSNK1D, PLP2, THEMIS2, FGD3, KDM4B, EMB, COQ7, RPL22, RPL37A, B2M, CD48, RPS25, RPL34, BST1, BRK1, PROK2, ARPC2, XRN1, NQO2, KCNJ2, DYNLT1, SNX20, ITPK1, PPCDC, BRD4, TCN2, NABP1, SLCO3A1, STAT5B, UNC13D, GABARAPL1, S100A6, HM13, SUMO2, NSMAF, IER2, STK40, ADGRE1, LGALS9, VMP1, NBPF9, H3-3B, NDUFS5, PTEN, DNAJC3, TMSB4X, AP2A1, RPL7A, SRPK2, TRIM21, EEF1A1, ZDHHC18, OGFR, VASP, HNRNPL, RPS3A, LARP1, FCGR1A, CSRNP1, PLAC8, YTHDC1, IL1RN, IRF1, RAB11FIP1, SPTY2D1, KAT6A, ATP6V0E1, AGTPBP1, DDX3X, TXNRD1, HNRNPA3, CYP4F3, SQOR, PPIF, ATXN7, DDIT3, FCAR, FUS, LY96, TNFRSF10C, CLIP1, NCOA4, ENSA, TAPBP, OSER1, BTF3, AKAP13, ERGIC1, CIRBP, VPS37B, ERAP2, P2RY13, ARRDC3, GIMAP2, PMAIP1, RAB24, NCOA7, ASAP1, CLEC2B, EPSTI1, TOMM7, SERF2, GM2A, ZNF429, LILRA6, COX7A2, DDX21, PPP1R10, RPL30, SLFN5, PTGES3, STXBP2, AHCTF1, NFKBID, RNF213, COX7B, ATF7IP, IL2RG, PPP1R15A, RPL24, NDUFC2, PISD, XPO6, USP4, LGALS8, UQCRH, ATP5F1E, GSDMD, TCP11L2, IFIT3, IL4R, PFDN5, TALDO1, PML, PSME1, SULF2, CBX4, MT-CYB, SYAP1, TRIM69, RPS10, SPTLC2, MDM2, TAGLN2, PHOSPHO1, RPS20, TBC1D1, FRAT2, TOB1, STAT2, KCNJ15, CHD2, FKBP5, ATP2B1, VAMP5, TMEM167A, ZBP1, CGGBP1, TMEM71, TREM1, DUSP1, ARLN, ARHGAP25, RB1CC1, RSAD2, IFI6, TMCO1, SLC15A3, PDLIM2, UBN1, AGTRAP, STXBP5, PSTPIP2, GSTK1, SYNGR2, NUMB, DENND5A, INKA2, SNRPG, ATG3, AAK1, RETN, BCLAF1, AP5B1, PNRC1, YME1L1, GPR160, S100P, PTPN1, OSBPL2, STK4, LYZ, GBP3, SAT1, SMCHD1, GNAQ, ITGAM, COXFA4, DHX34, SEC14L1, IRF9, BAZ2B, APOBEC3A, RPL28, RPS7, ATP5MF, EGR1, GIMAP4, CHMP5, SCLT1, IL1B, DIAPH1, SNX3, TAP1, ATP5ME, KATNBL1, SOD2, CSTA, CABIN1, TUBB4B, MTHFS, RIGI, GBP4, TBXAS1, UQCR10, BRI3, S100A8, AKT1, PGS1, EPG5, RPS26, FBRS, ARL6IP5, PELI1, RAB27A, LTB4R, S100A12, ARHGAP26, MT-ND4L, SERPINB1, LYN, ETF1, TMEM91, EIF4A1, MTDH, CAPZA1, COMMD8, CPSF7, UBE2L3, RFX2, FBXO9, MTF1, IFIT2, RPLP2, NFKBIZ, CDK5RAP2, CD55, OAS2, RPS6, RPL29, MED13L, P2RY14, NBN, RPL18, SLC43A2, GPX1, MYLIP, TES, EPS15L1, TMCC3, SRP19, RNF149, CXCR2, ANXA5, KCTD12, SLC6A6, HSPBAP1, NOTCH1, RPL41, DAD1, PIGX, PKN2, DOCK11, FAM111A, FOSB, SERPINA1, NDUFB7, OSM, JUND, CXCL1, RSBN1L, NFKB2, GNB2, AMPD2, ATG2A, NUCB1, OAS1, PSME2, IFI44, SH3BGRL3, RPL38, RPL8, RPL27A, CWC25, GNS, HCAR3, PLEKHM1, SAMD9, UBE2L6, FGL2, GK, TRA2B, RNASEK, GRINA, PTAFR, STAT1, RPGR, KPNA1, PCMT1, PLEKHG3, TXNIP, NLRC4, PARP10, FCGR3A, HSPA5, C3AR1, JAK2, AP2S1, NEDD9, WDFY1, BLOC1S1, TP53INP2, RHOB, DDAH2, SLC8A1, IFI16, TLE3, BST2, FBXO33, NCKAP1L, KIAA0930, CDC40, IRAG2, AIM2, MBP, HCAR2, VPS13C, CLK1, UBE2B, DYNC1LI1, H2AC20, XAF1, SF1, LY6E, KIF13A, MCTP1, MOB1A, NDUFB1, CNIH4, HK3, BTN3A2, SVIL, DOCK5, PSMB9, TUT7, CSNK1G2, PARP9, DDX60, RPS18, CST3, REL, RAPGEF2, TTC14, SELENOK, RARA, MCEMP1, ARL8B, IVNS1ABP, PRMT2IP, APOL6, ID2, RPS29, CYSLTR1, GADD45A, PTGS2, TACC3, RPL6, UGCG, RNASET2, IGF1R, BOD1L1, GLUL, PNPLA8, LACTB, RPL5, DAPK2, ANKRD11, COX4I1, CREB5, IPMK, STX3, KCNE3, RPL3, FGFR1OP2, TMEM123, IFI44L, BANP, VNN1, TDP2, RPS13, HYCC2, GOLGB1, PPP1R2, PTPRE, RPL17, RUNX1, COX6B1, IL16, RLIM, TIMP2, ZCCHC2, LTB, RACK1, SRRM2, KDM6B, PCGF5, TM9SF2, PLAAT4, GBP1, ARID5B, GAPT, ENO1, ALOX5AP, SOS2, CR1, ROCK1, BTNL8, MT-CO3, MT2A, MITD1, WLS, BATF, RPS3, TFEB, CTSC, ECE1, MX1, EPB41, MYL12A, ELOB, CKLF, DIAPH2, PPM1M, SLC44A2, CYP1B1, CPPED1, TYROBP, TNFAIP6, SAMD9L, FXYD5, NBPF10, VIM, UPP1, SIGLEC10, RPL12, TMED5, SSH2, TPM3, NLRP12, RHBDF2, MYADM, ERV3-1, MAP4K4, PGGHG, KLF2, FCER1G, MAPK14, HSH2D, CD164, SMARCD3, LMO2, SF3B1, APOBR, SP100, PGD, ARHGAP9, GAPDH, PSMB3, BBX, CLEC7A, ARHGAP15, N4BP2L2, XPC, NDE1, CMTM3, TMEM179B, MIDN, MAP3K20, ANXA11, FOS, EIF1, HLA-DRA, ROMO1, PBX2, PANK2, PRDX5, ARAP1, NADK, ZRANB1, HCST, CSAD, MOB3A, ANKRD22, PLXNC1, CAMK2G, ATP5PF, CCNDBP1, NOTCH2, COX7A2L, TMCC1, ATP5MJ, ZNF394, DENND3, BTN3A1, KLF3, AKNA, MAT2B, CDV3, RPL39, HMGN2, USP32, ATOX1, STMP1, OAZ2, HERPUD1, TLR5, PARP14, FAM177A1, TXN, BTG2, KLF6, BATF2, GLT1D1, CYTH4, CHD4, ELL, CDA, EGR3, RPS24, MYD88, NDUFA11, C5AR1, PAK2, LAMP1, CMPK2, CAMK1D, CEACAM3, LRRFIP1, UBC, PCF11, UBE2R2, USP10, SOCS3, RPL23A, PDIA3, SERPING1, NDUFA13, CDKN1B, CD93, TNFSF10, RPL32, UBQLN2, NIN, RPL18A, RGS2, JMJD6, TPR, MAP7D1, MACF1, IQSEC1, CCDC71L, MAP3K2, MT-ND2, TPST2, JARID2, RPL37, SAMHD1, PGAM1, MYO9B, SCPEP1, OGA, TRIB1, ANXA3, LPIN2, GNAS, RPL11, COMMD6, RPS19, TMSB10, LILRA5, MT-ATP8, SLC45A4, CHCHD2, TCF7L2, RPL35, TMEM258, HEBP2, APOL1, BID, LTA4H, RPS27A, HECA, VSIR, MCMBP, SLC11A1, ABCA1, SELL, FTH1, JAK3, PHACTR1, RPS28, LYPLA1, MT-ND4, HIPK3, DSE, ACER3, H2BC12, NDUFA3, MYO5A, CEBPB, CREBBP, ANKRD13D, RPS15, MLLT6, PACS1, NRBF2, SESTD1, HDAC5, ERBIN, JUNB, GSTO1, GCA, PLSCR1, GLIPR2, CARD16, ANXA1, B3GNT5, NDUFB3, RPS16, DNTTIP2, TMEM59, CEP63, GAB2, COX8A, METTL9, RPL26, NAMPT, CHURC1, ITSN2, WARS1, CNDP2, GPCPD1, LPAR2, ATP5MC3, RESF1, RPL14, RPS11, SYNE2, CTSD, IRAK3, RPS15A, TIFA, CD68, UBA52, TET2, MYO1F, CD74, PURB, CSF2RA, RPLP1, OST4, WSB1, MT-ND5, RBM23, ADGRE3, MKNK2, ERP29, CNTNAP3, CCNL1, ULK1, EIF5, SORT1, CYTIP, PLAUR, SYNE1, TECPR2, FBXO6, SIGLEC14, PI3, VCP, NLRC5, HEXD, RPS23, SEC61G, RPL13, PPP1R12B, SFPQ, RICTOR, HCLS1, CASP1, NCOA1, FCGRT, WDR26, RPL19, CTNNB1, PPP4R1, DNAJB6, TESC, RPS2, PTK2B, NDUFB11, NFE2, TRPM2, SAMD4B, RC3H1, ATOSB, RPL36, PDLIM7, SAMSN1, DBI, SLC31A2, POMP, ATP5PD, HERC5, UQCRB, OSCAR, RPL36A, CLEC4E, POLR2L, IQGAP2, OASL, TLR8, STK10, SRP14, LST1, COX7C, DGAT2, NR1H2, TRAFD1, CD37, MAP3K3, RPL10, ATG16L2, EGLN2, KMT2C, CD53, CYTH1, MICOS10, LMNB1, NCF2, STAT6, CDKN2D, TPD52L2, IRAG1, PDE4B, SLC12A6, CEACAM1, ABRACL, RPL31, CTSA, DNAJC1, DTX3L, FFAR2, DYNLL1, SECTM1, MT-CO1, H2BC21, LSM6, SEC62, GYG1, HSBP1, RBX1, MPZL1, RBM39, ISG15, TRIM13, MME, MX2, PACSIN2, TRAPPC1, PBXIP1, IGF2R, FOLR3, NAIP, FCN1, POLK, KRTCAP2, GABARAP, MS4A6A, TMEM165, CRISPLD2, IFIH1, PIK3AP1, SLC71A2, LILRB3, FOXO3, FOSL2, MEF2D, DEDD2, HINT1, LRG1, TRIM38, OTUD1, CEP19, C19orf38, SCARF1, EP300, CD63, GRN, PADI2, SCO2, BIN2, NLRP1, DAPP1, RALBP1, HELZ2, CXCL8, CFD, ARMH1, RNF181, LGALS1, EIF2AK2, SRSF2, CYBA, IKBIP, OAS3, ELF2, IL18R1, STX10, PABPC1, BRD2, ABHD5, IFRD1, MLF2, BEST1, M6PR, GNG5, MAFF, PARP8, RPL9, STK17B, DPEP2, RPL15, JPT1, ITGA5, CYBB, LPGAT1, RPL27, MID1IP1, TSC22D4, PLIN5, RPS4X, FBXW7, RCN3, TUBA1A, ORMDL1, COL18A1, SPEN, DUSP6, CLEC4A, LPCAT2, CCNJL, TPP1, IL1RAP, RPL21, MED25, HMGB2, CD59, MAP3K11, HHEX, RPL35A, LRCH4, TRIM25, S100A9, RPS27, DRAP1, RELT, ILK, DNAJB1, RABGAP1L, G0S2, ATP5MK, LUC7L3, RPL7, PSMB8, TRIM22, FKBP1A, SLC40A1, ADM, IRF7, RPS21, SMAP2, XKR8, PAG1, IFITM1, TPM4, RPS8, RPS12, ICAM3, RPL13A, DGLUCY, PKM, C16orf54, NIPBL, CEBPD, SLC15A4, RAF1, GLRX, BTG1, PFN1, RPL23, CPNE3, FAM53C, LRP10, PSMA5, GAS7, DDX5, PLK3, STOM, IQGAP1, PSMB10, GBP5, SEC61B, NACA, UBE2D3, NICOL1, COQ10B, PIM1, NUP98, ZDHHC19, TSPAN2, NPC2, ARHGEF6, YPEL5, CAPG, NT5C3A, SGK1, AZI2, S100A4, NUB1, PRKDC, IFITM3, C1orf162, ACTN1, CTSZ, UBALD2, PGLYRP1, ITGB2, AGO4, CLEC12A, ZFP36, RPS14, IDS, EHD1, KIAA0232, RRP12, ATP5MG, COX5B, STAT3, RGL4, U2AF1, NCF4, CSF3R, GNAI3, DEK, MMP25, RNF145, SPAG9, ASPH, UBE2F, NFKBIA, H2AC18, ATP5F1D, PPP1R15B, PARVG, FMNL1, PPFIA1, ZEB2, DHRS9, APOL2, DDX60L, TSC22D3, SH3BGRL, GCH1, CHI3L1

Column: ccr-23-1421_supplementary_table_7_suppst7.xlsx-Supplementary_Table_7-Unnamed_14
Genes (1021): CYB561D2, RBM6, KDM7A, COLEC12, BIRC3, SMIM12, MPC2, AP1S1, KLF4, CSTA, INHBA, MDH1, ALDOA, DEGS1, DAB2, SEC31A, BRD4, NAP1L1, TUBA1A, TDP2, CD276, ATF5, NOAZFP, SPCS1, SLC6A6, RNF2, ARL4C, WAS, PFDN2, IL6R, NME1-NME2, CEBPB, DIAPH1, PCBP1, IFNGR2, RGS2, PTPRJ, NFE2L2, CHMP4B, IFI35, GPR34, RIPOR2, AUP1, GPR65, STAT1, RNF10, REEP5, AQP9, PARP12, SLC25A5, PDCD6IP, TMEM167A, DUSP2, EAF1, CCT2, IL1RN, GABARAP, RPS10, TRIM25, AP1G2, PSMA4, ATF4, NUP214, DCAF7, DNPH1, SH3BGRL3, MT1F, WDR1, ATP5MC1, NKG7, RGS10, ME2, ISCU, BPNT2, ACTB, EIF4G2, CCL3, ITGAM, HSP90AA1, MXI1, IFI30, GLTP, DYSF, GIMAP1, SORT1, CCNDBP1, EEF1D, DUT, BIRC7, UGP2, PSTPIP2, ATP6V1B2, OLR1, TLR4, CASP4, PGK1, MPHOSPH6, CSF2RB, FBP1, ATP6AP1, SAR1A, PITPNA, PIM1, HBEGF, DDIT4, PAPSS1, CPD, CCL13, DICER1, APOL6, TIMP1, FAM89A, PPID, SRGN, TYMP, VPS35L, C1orf162, ABCG1, NFYC, F13A1, RNF135, CGGBP1, DPP7, TNFAIP8, BACH1, HLA-E, RRAS, CAMK2D, HK2, CUL3, CORO1A, CYBB, CES1, TOP1, LPL, CTSZ, TPI1, ACSL1, FN1, CSF1R, PSME1, MIDN, LYZ, ATP5MF, PNP, EIF3K, TMEM134, APBB1IP, RETN, CD36, TREM2, CD300LF, PCF11, SREBF1, GET3, CHIT1, DCAF10, SLC25A19, CD83, CCDC85B, LAMTOR5, LRRC25, CA2, HK1, HLA-DOA, AGRP, BTG2, HADHB, SYS1, RPL3, ACADVL, MRC1, P4HA1, WASHC4, RNASEH2B, SLC36A4, VPS26A, ERICH1, DUSP6, CCNL1, NDRG1, HLA-C, LYN, CLTA, TFPT, ECH1, UBE2D3, TIMM8B, FYTTD1, RPL17, ALCAM, USP7, RAB1A, PSAP, AOAH, SLC43A2, JAML, HLA-DRB1, TNFRSF14, ANAPC15, CRIP1, LAP3, PDCD5, CD69, DNMT1, C2, FBXW7, CAPZA1, AP1S2, ZNF292, ACTG1, SLA, NUDT4, BLVRB, CCL4, AP3D1, FCGRT, RAP2A, SEMA3C, NDUFB5, ASGR1, C1QC, PAIP2, TMEM273, CTSL, APOC1, ST14, MT-ND3, C1QA, STT3B, LRMDA, EHBP1L1, PCBD1, SIGLEC10, GTPBP6, PHC2, GFUS, CD300E, GPS1, NRIP1, CPM, LSM14A, IFITM2, HIF1A, ATOX1, PHB1, OTUD1, ARLN, PSMG1, FABP4, URM1, BIN2, POMP, PPM1G, LST1, PET100, NRP2, MTMR11, PDS5B, HSPA1A, LENG8, CD59, PUM2, ITGA5, B2M, CPNE8, NOPCHAP1, HLA-B, FCGBP, RBM12, MAPK1, LCP1, AGTRAP, TUBA1B, ARID1A, GPBAR1, PTGER2, N4BP1, ZNF593, PTPN11, CCDC107, MESD, ARPC5, EIF2S2, LSM12, AP3B1, ANPEP, CHD9, ADCY7, MGST2, PPP1R18, DRAP1, MRPL40, PPA1, MRPL34, ANP32B, ZDHHC7, HNRNPH2, GCHFR, ANXA11, BTG1, EGR2, CYB5R4, EMC4, NDUFA13, ACP5, NDUFS4, CEBPD, ACSL4, CHCHD10, CPSF7, DIPK2A, THRAP3, A2M, RPL7A, IL13RA1, ATG16L2, CENPB, VAMP5, LDHB, TBL1XR1, ALOX5, FGL2, RNF181, SPNS1, PLBD1, TRPV2, CAP1, MT-CYB, YBX3, MACROH2A1, COX7A2L, TPR, GSTT1, EEF1B2, CLIP4, KLF2, ROCK1, ATP1B1, UBA6, TGFBR1, C1orf174, CXCL3, SMCO4, CH25H, MGLL, EVL, G6PD, GAPDH, TARDBP, C1QB, APEX1, SLC25A3, HLA-A, RAB3D, SRSF9, UBL3, MT1E, FOSL2, TMCO1, POU2F2, MRPL15, DNAJC5B, SIRPA, CD4, MT1X, HMGB1, NINJ1, SCD, GALNT2, MDM4, EMP3, KMT2E, SH3BGRL, TGFBR2, TCAIM, SNX8, MEGF9, PSMB10, PPIF, DMXL2, FCGR2B, ZNF385A, NRGN, PDK4, TMEM256, CARD16, STAB1, EIF2B1, APH1B, ARIH1, MAP3K8, TUFM, SERPINB6, LGALS2, VPS26C, RMDN3, GSTP1, FABP3, LAPTM5, RASSF2, SH3BP2, PGAM1, IL3RA, CD1D, MVP, JUNB, SQOR, TIMP2, NME3, MRPS15, PILRA, CD93, AKR1A1, STMN1, ANXA2, IRF1, TMC6, NUP62, TASOR, KDSR, CCT4, MAF, HLA-DPB1, BRD10, CHMP1B, BCAP29, ITGAX, PLAAT4, FNIP2, GLUL, H2AZ1, REPIN1, MYO1G, ELL2, RPL6, IL18, ZYG11B, SLC43A3, TUBA1C, TRIOBP, SNRPB, VMA21, SPINT2, VOPP1, MGST1, RNPEP, APMAP, CRTAP, SELL, PBDC1, HMGN3, RALBP1, CD63, PPP2CA, RNASEH2C, NDUFB1, MFSD12, UBB, ATP1B3, NOTCH2, CALM1, PPP2R5E, HLA-DRA, PLAC8, PLEK, NAA50, NCF1, COPB2, GPI, TAPBP, SECTM1, APOE, LY86, SCPEP1, GSPT1, TBK1, ARHGAP17, GBP5, RAF1, ARF5, KLF6, MYL12A, SORL1, TMEM70, MOB3B, GBP2, MYD88, CTSH, ETS2, LAMP1, CACYBP, NR4A2, CALU, P4HB, CNDP2, RAB31, THEMIS2, MPV17, SLC2A3, SLC25A37, TMEM176A, YWHAH, REX1BD, PTP4A2, TXNIP, SLC49A3, CCT3, KIF22, RNF19A, AKAP9, STK4, PCM1, CLU, SAT1, BNIP3L, RALA, HLA-DQA2, MTDH, HPGDS, OLFML2B, ETV6, ABHD5, MFSD1, SPRING1, AIF1, TMED9, MON1B, JUND, SMIM20, CCT5, MPP1, OTOA, DPM3, EIF3G, SLCO2B1, FCHO2, ACTR2, PCGF5, DCTN6, S100A8, PHLDA1, NUMB, S100B, IFITM3, SEL1L, DGUOK, GRB2, FLNA, C14orf119, PTMS, HIPK2, CD74, FCN1, CASP1, DENND10, TNNT1, NDUFB9, PAPSS2, GTF2F1, HSP90AB1, FYB1, SPP1, ORAI3, SOAT1, BRD2, TAF1D, MPST, EHD1, NFIC, GSS, RBP7, LIPA, IRF7, ARPC1A, HLA-DQB1, VSIG4, SQSTM1, NUP93, HMGCL, FOLR3, RNASET2, GIMAP7, NANS, ZNHIT3, NBR1, LEPROT, CDC42, RAC2, ALKBH7, CMTM6, SH3BP5, IFITM1, HNRNPL, PSMB4, KPNA2, SLC11A1, NCOR1, LITAF, ENO1, TAGAP, B4GALT5, SGK1, CXCL16, S100A12, KDELR1, SYNGR2, TNFSF10, HLA-F, SAMSN1, EIF1, EFHD2, SERP1, ENY2, LILRB2, DAZAP2, HMGN2, SOD1, ERO1A, ARHGEF10L, EXOC3, BASP1, ITPR2, BORCS7, ALYREF, DNASE2, ANXA1, UBE2L6, ALOX5AP, MAP3K7CL, CIMAP1B, PSMB9, EIF3A, RILPL2, CD48, ARHGAP18, BNIP3, CPPED1, APLP2, RAB5IF, CXCL2, AP2A1, ITPA, PLIN3, FCER1G, IGSF6, CISD2, KLHDC8B, PAN3, PURA, MNDA, HLA-DMA, CTSB, HSBP1, AKR1B1, TMED1, ZNF581, MARCO, RPS8, STIP1, MRPS7, CD300A, FPR1, TMEM140, TACC1, C11orf58, ZNF331, GAA, MPDU1, EMILIN2, CD14, LPIN2, SLC3A2, CD164, TOR2A, STMP1, ACTN4, CTSC, ID3, RPL38, ARL6IP5, ADRM1, RXRA, ZFYVE16, HDHD5, PSME2, ARL8B, UQCC2, CFP, ABHD2, RPL21, TAF9, KRAS, HEBP2, RASSF4, ITM2B, AP3S1, FIS1, TGM2, SELENOS, EPRS1, GRINA, MKLN1, PLIN2, RPL8, TESC, OAZ1, ITGAE, ACP2, GTF2A2, APP, MRPL3, EGR1, LYPLAL1, MOGS, STXBP2, HCST, LGALS3BP, LIMD1, RGCC, HINT1, SMIM30, HSP90B1, RNF141, UQCRC1, SELENOP, RPS18, NDUFV2, RNASE2, NMB, N4BP2L2, CD52, SMPDL3A, C8orf76, LDHA, DUSP3, MT2A, SNX27, VAT1, CCDC25, CHST11, UBASH3B, CEBPA, BHLHE41, ZNF652, RGS18, HSPA4, CTSD, FCGR2A, HLA-DMB, RPL36A, ISG15, ANGPTL4, GSTO1, HMOX1, TECR, FCGR3A, TSG101, MTCH1, IER5, VSIR, SOCS3, AGFG1, NEDD8, RNH1, RPS26, MT-ATP6, ADAM9, TSPAN3, LILRA3, VCAN, CATSPER1, RGS1, LMNA, TYW3, RHBDF2, TNFRSF1B, CD79B, GASK1B, AKAP10, NR4A1, AHNAK, PRMT2IP, PPP4C, TMEM176B, HSPA5, MICOS13, TXN, NAA20, SIRT2, TCEAL4, REL, CYP1B1, CCL2, RBM39, XBP1, DGKZ, LAMTOR2, CD55, TDRD3, PTPMT1, TPP1, COXFA4L3, FOLR2, DCPS, DHRS3, SPN, SDCBP, UBE2R2, WARS1, FGR, PCBP2, SRSF4, NMI, PEBP1, EIF2S3, OTUB1, PCOLCE2, TNS3, MT-CO3, GBP1, AGO1, CD84, S100A9, LILRA5, LSM6, MAP3K2, GSN, SCO2, KLF10, APOBEC3A, ZFP36L1, GBP4, MCOLN1, C1QBP, HLA-DPA1, ARL1, DBI, COMT, S100A13, ADM, LSP1, ZFAND1, STK17B, GNPDA1, NF1, RNPEPL1, DAZAP1, PPA2, IL1B, FLOT2, BOLA3, STAT6, PRDX6, SF3B5, ADAR, NSD1, RAMAC, PPIA, PMP22, TM2D2, CXCL8, NEK6, TENT5A, AQP3, FOSB, TNFAIP3, CUX1, H4C3, HOOK3, ADIPOR2, DOK2, NFAM1, OSBPL8, TMED7, ENG, ANAPC13, PREX1, H1-10, PKM, MYDGF, TGFBI, CCL18, BAZ2B, C19orf38, PRDX1, POP5, MED19, MGST3, BLTP2, CD9, HSPD1, UCP2, TMEM43, BECN1, TMEM87B, IL10RB, RAB13, HSPA8, MT-ND4L, HSPA1B, CYCS, HLA-DRB5, FBXO9, POLR2F, CAPG, PFKL, DHRS7, SPG7, SELENOW, DST, PWWP2A, ARRDC3, EMC7, RPL12, METRNL, BEX4, C3AR1, COX19, YBX1, SERPINA1, ALDH1A1, OSCAR, DHPS, BCL2A1, TRAPPC2L, USP8, MRPL54, SULF2, CTSS, PSMD8, CD40, PDLIM7, CHURC1, DSE, HSPB1, SSR3, TMEM14C, HSPE1, RCN1, ATP6AP2, SAMHD1, ZEB2, UBE2J1, YTHDF3, CCR1, KCNE3, MAFB, RYBP, GNS, CAMK1, TEX264, ICAM1, PIK3AP1, CSF3R, CHMP2A, TNFSF12, DNAJB1, PSMF1, CTDSP1, HLA-DQA1, ADIPOR1, PLAU, CHTF8, RAN, ANXA6, ABCA1, GPCPD1, BCL6, SERPINB1, MAPKAPK2, COPE, AGPAT3, FLOT1, ID2, SDC2, RASGEF1B, PITHD1, GRAMD1A, DRAM1, KDELR2, C8orf33, DENND2D, CXCR4, JAK3, WDFY3, NOP10, ARPC4, KDM6B, MATK, RBPJ, PTEN, CALHM6, MIF, TRAF3IP3, NTAN1, TUBGCP2, PTPN12, RPL7, RNASE1, DCXR, GLDN, MPEG1, EDEM1, NDUFS5, FAM20C, PRXL2A, ATXN2L, CD81, PSMB6, VMO1, FAM162A, C1orf56, PPP4R3B, MCRIP2, SEC63, OSTM1, IRAK1, AP2A2, LIMD2, CELF1

Column: ccr-23-1421_supplementary_table_7_suppst7.xlsx-Supplementary_Table_7-Unnamed_21
Genes (190): ANKRD22, PLIN2, MCEMP1, MT2A, TUBA1A, HNRNPU, ZFP36, HSPA1B, IER2, HBEGF, OTUD1, XAF1, ISG15, ZNHIT1, FYB1, APOL6, JMJD1C, CRIP1, CLEC10A, EEF1B2, SAMD9L, CSRNP1, PTGS2, SGK1, CRISPLD2, SRSF5, S100A8, DTX3L, SH3BGRL3, EPSTI1, NICOL1, RPL3, CD83, C12orf57, SLC25A5, CXCL8, SOD2, SLFN5, LDHA, HSPA5, CYTIP, IFITM3, HLA-DQA2, BCL2A1, CD55, NFKBIA, IFI16, PSMB9, TSC22D3, CORO1A, RPS20, IFI44, CDKN1C, IFIT3, RPS2, CTSL, ALOX5AP, MNDA, RETN, HSPA1A, ACTR2, UBC, GBP2, GCHFR, UBA1, TAP1, LIPA, HSP90B1, TUBB4B, PPP1R15A, GBP1, HDAC9, MT1E, IFITM2, RGS2, NBPF15, CRTAP, RNH1, CSTB, HLA-DPA1, GBP5, MCL1, MT-ND4L, TAGAP, IFI6, RNASE2, MYADM, ZFAND5, IER3, MARCO, BID, VAMP5, JUN, PF4, FKBP5, MT1X, H2AC18, SNRPD2, TNFSF10, MT-ATP8, ABCA1, SLC25A6, PSME2, IFI44L, MIF, ATP2B1, IRF1, NCF1, RHOB, ACTG1, RPL17, FCAR, SNX10, LTA4H, ROMO1, IVNS1ABP, NAMPT, ERO1A, PFN1, C5AR1, IL1B, TBC1D10C, IRF2BP2, MAFB, FCGR1A, SOCS3, CTSB, RAB13, FOS, ABHD5, NFKBIZ, HLA-DPB1, STAT1, DDIT4, GBP4, DUSP1, SAMHD1, GABARAP, NR4A1, UBXN1, TYMP, SAT1, IFITM1, FCGR3A, KLF4, LY6E, TNFAIP3, HBB, HLA-DQA1, TNNT1, TXNIP, IER5, PLAC8, CTSD, ATF4, GK, KLF6, CLU, NR4A2, ATF5, TNF, ATOX1, PLAAT4, IFIT2, SAMSN1, CCL3, HLA-A, CFD, STAT2, DUSP2, FOSB, PSME1, HLA-DRB5, JUND, RNF213, EVL, LAP3, JUNB, SERF2, RPL31, CCNL1, PNRC1, NLRP3, RHOC, PSMB10, WARS1, FABP5, RBM39, RPS4X, KCTD12

Column: ccr-23-1421_supplementary_table_7_suppst7.xlsx-Supplementary_Table_7-Unnamed_28
Genes (74): LY6E, COX16, OST4, TES, POLR2L, RPL4, SNRPG, EVL, MT-ND1, ACAP1, RPLP0, PPP1CA, IFITM2, RBX1, DUSP1, UBL5, MIF, SEC61G, IL7R, ATP5F1E, MRPL52, GPR65, COX6C, SEC61B, RPL36A, S100A11, TPM3, NDUFB1, JUN, CALM2, ZFP36L2, ATP5IF1, FOS, RPS10, GIMAP4, RABAC1, RPL17, CIRBP, C19orf53, TMEM258, MT-ND5, CRIP1, IFITM1, UQCRH, ATP5MK, CST7, CD247, PNISR, UBC, SNRPD2, RPS11, JUNB, PFN1, SUMO2, NOP53, EIF3G, CDC42SE1, IER2, EIF1, MT-CO3, DAD1, ATP5ME, SH3BGRL3, FAM107B, ELOB, DUSP2, RPL41, EMP3, NDUFS8, LAPTM5, HLA-E, ATP5MC2, MAT2B, PLEK
